Gene lists read by software from the paper's tables and supplementary files (Rummagene). Names were converted to human gene symbols, whatever the organism studied; row order is not kept.

Genes (9): TBXT, COL2A1, ACAN, SOX9, KRT19, KRT8, KRT18, CD24, GAPDH
Column: JSP2-7-e70029.nxml-TABLE_3-Gene

Paper: PMC11664240
